Paper: PMC10726297
Gene lists read by software from the paper's tables and supplementary files (Rummagene). Names were converted to human gene symbols, whatever the organism studied; row order is not kept.

Column: v319.xml-Table_1-Gene
Genes (38): SELPLG, IL6, VEGFA, PLAT, THBD, PECAM1, ICAM1, ANGPT1, IL3, F3, PTGIS, OCLN, IL11, IL7, TNF, AGT, EDN2, NOS3, PROCR, VCAM1, AGTR1, CDH5, PDGFRA, SELL, IL1B, TFPI, ACE, PLG, CCL5, PLAU, SERPINE1, CX3CL1, F2R, EDN1, ENG, CCL2, VWF, SELE
